Gene lists read by software from the paper's tables and supplementary files (Rummagene). Names were converted to human gene symbols, whatever the organism studied; row order is not kept.

Genes (7): MAB21L3 CENPX DIO3 UBA7 ACKR2 DIO2 USE1
Column: jps-19-517.nxml--Unnamed_0
Caption: The tool used to collect data was developed by the AHRQ**1**  Domain in Versions (1.0 and 2.0) Hospital Surveys on Patient Safety Composite Measures*D1D2D3D4D5D6D7D8D9D10D11D12

Paper: PMC10666933
